Gene lists read by software from the paper's tables and supplementary files (Rummagene). Names were converted to human gene symbols, whatever the organism studied; row order is not kept.

Genes (436): FANCL ACAT1 PROP1 G6PC3 SLC18A2 GATA4 ETHE1 AIRE KCNA1 GLIS3 FGA DBT SLC7A9 TBX19 DGAT1 SCN8A NFKBIA PROKR2 LRP4 RPS26 LDLRAP1 SLC25A13 AGRN FERMT3 FUCA1 NCF4 GP9 GCK FANCC PTPN11 SLC5A6 DMD NNT TP53 C8A RPL15 OXCT1 SMN1 SLC52A2 CD79B ERCC4 NR3C2 SLC18A3 STAR GATM CD79A FANCI VAMP1 MCFD2 DUOXA2 AQP2 MTR RAB27A IVD HNF1A MMADHC SCN5A ABCD1 PTF1A GLRA1 NHEJ1 BRIP1 GALK1 HSD11B2 RAPSN INS HADHB CTPS1 MAN2B1 PDSS2 MOCS1 TK2 ETFDH C7 BRCA2 SNAP25 IL2RG SLC39A7 GATA1 ITGB2 SCN4A HMGCL LHX3 SLC6A8 HBA2 CDKN1C CYP11B1 ARG1 CAD CASR HAX1 AAAS IL7R TSHB PREPL SCNN1A COQ9 CYP27A1 PPA2 IYD PAX8 CPT1A CTSK SPINT2 GLUD1 RPL26 TCN2 ALG14 HBA1 EIF2AK3 RFX5 IDUA IRAK4 BCKDK UBE2T PRF1 CD3E NCF1 PKLR MTTP GALE RAG2 HSD3B2 RYR1 DCLRE1C MUSK RPS7 MMUT PIK3R1 PDHB WAS CFTR PGM1 RET KCNQ2 KCNJ11 CHRND ASS1 SLC5A1 F13A1 BCKDHB QDPR SLC39A8 GP1BB IL10RB CA2 SLC19A3 MPI NPC1 ALPL CFD MYH9 COQ8A CYBA NR0B1 COL13A1 NR5A1 DLAT CASQ2 SCNN1G RPL27 TAT PCCA NKX2-5 CHRNA1 MTHFD1 F10 SLC25A20 GAMT HADHA RPS17 TSC1 TPP1 CTNS SBDS TCF3 TECRL RPS28 C3 FOLR1 AK2 RFXANK MTHFR ACVRL1 KCNJ1 SLC22A5 PLG FAH BSCL2 AGPAT2 PCCB NOTCH1 FANCG F13B CACNA1C BTK ETFB LDLR ETFA SCNN1B MCCC2 ABCC8 NCF2 MC2R C8B SLC9A3 STXBP2 NAGS AMN SLC5A5 COLQ RPS24 HESX1 DDC IL10RA TCIRG1 GLA SLC46A1 TG LMBRD1 LHX4 CPS1 IL2RB UGT1A1 MMAB DLD SLC37A4 NBN SCN1A CLCN7 MAGED2 RPS10 HK1 CAV1 GUSB COQ6 GAA MMACHC PGM3 DOK7 NEUROG3 ACADM RPL11 TAFAZZIN JAK3 STX11 GLRB COQ7 RPL35A CD3D CIITA GALNS SLC25A1 CHAT ADAMTS13 GFPT1 CUBN ELANE FANCE G6PD CSF3R GBA1 PRKDC C5 PHGDH SAR1B BTD DOCK8 FOXE1 HSD3B7 F8 PHEX DSP IGLL1 FOXP3 MMAA ALDOB SLC35C1 CA5A LYST OTC C2 ACAD9 COQ8B PSPH TTC7A MYH7 TSC2 SLC5A7 GCDH FANCA NPC2 CYP11A1 FLAD1 HLCS PDSS1 CYP17A1 VPS45 ADA SMPD1 DPAGT1 MYSM1 COQ2 ABCD4 ATP7A GP1BA PCBD1 COQ4 ACADVL EPCAM FGG CXCR4 DKC1 CYP11B2 SCN3A MRAP HADH PDP1 CBS PLAG1 F2 UROS ADA2 SCN2A CACNA1D APRT TPO UNC13D EFL1 FOXA2 IGF2 AMACR SLC3A1 F9 C6 IKBKG F5 AHCY KCNT1 GOT2 RPL5 SLC6A5 CPT2 CHRNE SLC26A3 ENPP1 FBP1 PTS GALT C9 FAS TMEM165 FANCF FOXN1 HMGA2 SLX4 PLPBP SLC16A1 XIAP RPL18 ELN BCKDHA SI CHRNB1 RPS19 PAH NLRP3 RPS29 ALDH7A1 SH2D1A IGSF1 NAXE TTPA HBB PHOX2B AKR1D1 ASL SRP54 ATP6V0A4 PNPO GCH1 FGB FANCB PSAT1 IDS RAG1 TH ATP6V1B1 RFXAP CFB HNF4A CYBC1 MCCC1 CYP21A2 LMAN1 CAVIN1 GGCX MVK LIPA SGPL1 BAAT TNFRSF11A FANCD2 DNAJC21 ALG2 SLC25A15 ABCC6 SAMD9L CPOX POU1F1 AVPR2 F11 SLC12A1 CBLIF F7 SLC35A2 BLNK PYGM HPD ARSA ARPC1B AGL CYBB ARSB CFP HCFC1 KCNQ1 SLC52A3 MTRR SPR PDHA1 G6PC1 IRS4 POR SLC2A1 SLC39A4
Column: bmjopen-15-11-s001.docx-0-HGNC_Gene

Paper: PMC12625857
